Paper: PMC12712755
Source: Rummagene, which extracts columns of genes from supplementary tables. Genes are given as human symbols even where the study used another organism, and not in the table's order.

Column: ADBI-9-e00354-s001.docx-3-Table_3S_Cytokine_Limit_of_detection_pg_mL
Genes (6): IL10 IL17A IL2 IL4 IL6 TNF
